Paper: PMC9377669 (part 6 of 9)
Gene lists read by software from the paper's tables and supplementary files (Rummagene). Names were converted to human gene symbols, whatever the organism studied; row order is not kept.

Column: tx1c00392_si_002.xlsx-Vismodegib-ZNF503
Caption: tx1c00392_si_002.xlsx
Genes (644): C5orf24, RSPO3, PLCL2, SKAP2, SOX9, EML1, B3GALNT1, RAB30, ABCG1, DDIT3, AREG, GABRA5, ZNF480, RABGAP1L, RAB39B, ANOS1, ADGRG2, DNAJC15, RUFY2, ZNF681, LPAR6, ESYT2, JMJD1C, CD44, PRKAA2, GAS1, CENPE, FAM167A, VDAC3, SFPQ, FGF19, SELENOP, FGF8, ZNF311, NHLH2, CYP26A1, AMIGO2, LIMCH1, RGMB, STON2, ZFPM2, COL6A1, DUSP6, OPRK1, PRDM1, ZBTB10, FEZ1, MAP9, LRATD1, SMG1, RPL37A, KNL1, SHISA3, CDA, ZNF385C, LYPD1, G3BP1, ZNF711, MEIS2, TRDMT1, RBAK, IL15, LAMP5, CCNA1, LMO3, HRK, PTCHD1, ADGRV1, SMIM10L2A, ACTA1, SPRY2, SLC18A2, MIXL1, LPAR4, HOXD1, DDIT4, LRCH2, PGK1, ATP1B3, CENPF, ABAT, PDLIM3, CH25H, CREB5, DPP10, RBM20, AGTPBP1, TNFSF11, MACC1, RPS11, ZNF770, FOS, PNN, ALG10B, ME1, FOSL1, RHOB, COLEC12, ABCA1, SLC1A2, FLT1, P2RY1, FZD1, INSM1, ZIC1, HAS3, LACC1, TSC22D3, CALB1, FST, DLX5, MFAP3L, NR5A2, BCL6, CLCN5, DDX17, CCDC88A, SYNE2, THAP9, FAM13C, LZTS1, PTGR3, NRK, ERVH48-1, KDR, TEX15, EIF4G3, KRT38, B3GALT5, KIF1A, CALCA, SMARCA2, MEGF10, KIF26B, ST8SIA1, THBS1, VEGFA, NAALAD2, FAM111B, DSEL, ETV5, SLC10A4, EED, GADD45G, SFRP2, EGFL6, STOX1, CCL26, FOXA2, SP5, NKX1-2, RASEF, WDR17, TTC3, H2BC5, WNT5B, IER3, RBM41, THBS2, FOXG1, ETS1, LEFTY2, DUSP9, KLF4, LAYN, ARID5B, HOXB2, DESI2, DMRT1, PLEKHH2, PHLDA2, FGF2, LRAT, KRT19, AP1AR, HTR7, MT1E, SLC1A4, DMXL1, STMN2, PPP4R4, TAC1, DKK4, FAR1, EIF5B, DYNC1I1, PCSK9, EEA1, PSMA5, MINDY2, RUNDC3B, CFAP97, PLAGL1, NPTX2, ST6GAL2, SAMD4A, NCKAP1, GAL, MEIOC, TMTC3, CTHRC1, ADGRG6, HHEX, EPAS1, HEY1, NLGN1, EOMES, ZNF107, TIMP3, GPM6A, PUS7L, TPR, ACSL1, TFAP2A, FGD4, FBXO22, PRKCB, PRELID2, TRIM22, SERPINB1, NRIP1, B3GNT7, DTNA, ETV4, DUSP5, AFF4, TNFRSF19, IGFBP3, GABBR2, CCDC18, CBX4, RESF1, L1TD1, YBX3, SOX3, TAGLN, IFI16, FBXL13, ACTC1, ANKLE1, UBE2D3, OTX2, VCAN, ATP6V0A4, CDK6, DLK1, IQCH, APOBEC3B, HMGCS1, TTC29, APELA, RPAIN, TBX3, RARB, NANOG, CNTN1, CRYBG1, DUSP4, PLPPR4, SPP1, MKX, HEATR1, ST8SIA4, FSD1L, HOXA5, FGF21, GABRB2, MDM2, GPAT3, ACTG2, MSX2, DDX6, PANK2, PDZRN3, PCDH10, ARRB1, G0S2, TMF1, PCK2, AQP3, NRXN3, SKIDA1, METTL9, ID1, HOXB3, HOXA3, IGFBP7, ANKRD12, ZDBF2, SMIM43, TNFRSF11B, KCTD16, CCT4, GAD1, TNFAIP6, PRNP, EPHB1, PLXNC1, BRIP1, CFAP95, CLMP, HERPUD1, TRIB3, SLC30A1, BDP1, EGR1, FAT3, SREK1, HINT3, TNMD, DAZL, GREB1L, GTSF1, C11orf96, ZNF75D, LHFPL6, VWDE, NTRK2, PLAT, JCAD, RORA, TMEM170B, LTN1, ETS2, SLIT2, TTC39B, LAMP3, APCDD1, CCR7, ABCG2, SFN, TBXT, TMEM150C, NIPBL, RTKN2, HPGD, GSAP, NRXN1, WNT8A, CEBPB, LRRC3B, RASSF4, ESCO1, CTCFL, KMT2A, MYRFL, PHLDA1, CTH, HOXB1, LIN7A, SCNN1G, PITX2, LIFR, JUN, PRSS35, DHRS2, HEATR3, SKIC3, SEMA6A, CDX1, THRB, UBE2QL1, GPRIN3, NEFM, IFRD1, SLC38A4, HAS2, TSHZ1, PROX1, ANXA1, AKAP9, PRICKLE1, DLX6, TNFSF9, GOLGA4, SLC16A7, GEN1, FANCB, MRPS15, MSX1, SH2B3, MMP16, LY75, MT2A, ZCCHC7, KIF14, NEDD9, GLB1L3, RORB, NIBAN1, RET, TWIST1, DIO2, FILIP1, TAP2, PRDM5, AFDN, MYCT1, CXCL14, PRRC2C, ARMH4, SOCS1, MICU3, ZFR, CDX2, PCDH17, SYT1, KLHL14, CUZD1, PHACTR2, FZD3, SLITRK5, SHISA2, PAWR, PRTG, RIN2, ADAMTS18, SERPINE1, LEF1, GATA4, NEFH, AFF3, ANXA3, TMEFF2, ELAVL3, CXCL6, ZMYM2, NCAM1, FILIP1L, CALCR, PCSK1, API5, OSBPL8, MT1G, MZT1, EPHA4, SEMA3C, HUNK, PCDH7, DKK1, EDAR, PREX2, RSRP1, PPFIBP1, MANEA, XK, KCNT2, SLC16A3, FUT9, PRRX1, IRX1, CHAC1, HOXB8, CXCR2, CDH11, SATB2, WDHD1, GDF3, DLG1, RERG, WLS, GULP1, H1-4, ASPM, CCN2, NASP, NUCKS1, DST, LY6G6D, ZNF91, VPS13A, STC2, LIX1, ELMOD1, PNISR, SERPINE2, DCLK1, SSTR1, CLDN11, CDK1, PATJ, VLDLR, PLA2G4A, ABHD12B, NKTR, PGAP1, RAB3IP, SCIN, ARHGAP29, BOD1L1, TAFA4, CYP1B1, CEP290, CHD2, UNC93A, CACNA2D1, SULF2, SLC12A1, PCDH18, EGR3, PCDH8, TFPI2, ZNF638, HNRNPU, PTGER4, AKR1C3, SFRP1, WNT5A, PYY, MPPED2, MAFB, WIF1, CXCR4, FGFBP3, NFE2L3, MAP7D2, CFAP96, PLEKHA2, FBXL14, GATM, FAM162A, WDR72, NSL1, LRRC2, TRIM9, UNC5A, MT1H, RASSF8, ZNF718, ATF5, ZEB2, LCK, SOX2, PLAAT1, TLE4, TM6SF1, HTR1D, MT1HL1, ZDHHC21, PPP1R3B, TSGA10, MAMDC2, CBL, GNAL, NODAL, MAP2, HS6ST2, VSNL1, OGFRL1, MYC, NPL, CLGN, PHLDB2, RGS16, HSPA2, S1PR3, IGFBPL1, BOLA2, PIK3C2A, ALDH1L2, LEFTY1, RSF1, NEK3, ARX, TAFA2, ATRX, PAPLN, TRH, RBM24, BCLAF1, RAC1, DNER, TBC1D32, VGLL3, TNF, ZNF703, STYX, SPRY4, ZNF117, CST1, SLITRK4, MOBP, DLGAP1, PAG1, MT1X, TET2, EDNRB, KIF21A, ZNF430, CCDC186, TMCC3, DACH1, ELOVL2, TRMT10A, VWA5B1, FGF4, ACKR3, MAFF, MGARP, STC1, BHMT, HOXA1, SLC25A13, NFE2, GPR83, NAA30, EEF1D, MBNL3, PRR14L, CPM, MED18, ETV1, SMCHD1, ID4, H1-2, CNTNAP2, ZNF682, CHST15, VMA21, FSTL5, ANKRD37, REL, TENM2, FGF18, SERPINB9, ARHGAP24, MORF4L2, FZD10, ENC1, H1-3, ANO4, INHBE, SLC7A11, GADD45B, RBMS3, CCDC92, BMP2, GDF15, MATN3, PNMA2, PAX3, VIL1, DSC2, FAM76B

Column: tx1c00392_si_002.xlsx-9-cis_retinoic_acid-ZNF503
Caption: tx1c00392_si_002.xlsx
Genes (648): NAALAD2, RPL37A, PLEKHH2, PLEKHA2, SLC12A1, LMO3, ERVH48-1, KCTD16, MEIOC, RAB39B, ANXA3, TFAP2A, LCK, MBNL3, NFE2, WLS, ARRB1, ABCG2, SMIM10L2A, IKZF2, APELA, SAMD4A, EIF4G3, NPTX2, LEFTY2, CUZD1, PUS7L, CYP26A1, NRXN1, L1TD1, RSF1, EDAR, AFF3, CH25H, PRTG, ALG10B, TAP2, ADAMTS18, TAGLN, SPRY4, TAC1, TLE4, RASEF, TIMP3, EDNRB, SYT1, LRATD1, CDX2, PRR14L, ZFPM2, IGFBP7, FAM111B, TMEFF2, CEBPB, LRRC2, UBE2D3, NEFM, SUPT16H, TPR, DYNC1I1, TAFA4, THAP9, SLC1A2, RORA, SERPINE1, LRCH2, NANOG, ARHGAP24, MACC1, FGF21, MT2A, TNMD, BOLA2, FOSL1, RTKN2, ZNF718, ARMH4, CLGN, CCDC92, ANOS1, TMTC3, ATP6V0A4, FSTL5, GNAL, HERPUD1, PCDH7, SLC38A4, CCDC186, EGR1, WDR17, MICU3, GDF3, TMF1, ZDHHC21, TRIM9, MKX, IGFBP3, H1-2, DMRT1, HNRNPU, ANXA1, CXCL6, HOXB3, WIF1, B3GALNT1, TSHZ1, STC1, SSTR1, FBXO22, SMARCA2, TRIM22, CFAP95, DTNA, STOX1, AKAP9, GATA4, FAM76B, HEATR1, TTC39B, RARB, KIF26B, CEP290, CALCR, BMP2, THRB, ANKRD12, SOX9, CFAP96, GPAT3, TSGA10, SLC18A2, CDA, TWIST1, MT1E, FOXA2, XK, VPS13A, SEMA3C, CNTNAP2, THBS1, AMIGO2, CCDC88A, SFN, RBMS3, OSBPL8, PLXNC1, FAT3, FBXL13, DSEL, LRRC3B, SMG1, LY75, AQP3, WNT5B, PCDH10, FGF18, FZD1, DESI2, P2RY1, CYP1B1, ID1, ACTA1, FUT9, BCLAF1, ZDBF2, COL6A1, SFRP2, PLAGL1, H2BC5, INHBE, NEK3, MZT1, B3GALT5, LIMCH1, EML1, CD44, FGF8, CFAP97, FZD3, NRIP1, CXCR4, RIN2, GAD1, CDH11, ABCG1, RET, DCLK1, FAM13C, IGFBPL1, ZBTB10, ESCO1, NASP, B3GNT7, PRRX1, LPAR4, CTCFL, LIFR, JCAD, PREX2, GPR83, MAP7D2, PITX2, DUSP5, MSX1, BOD1L1, CBX4, CBL, DLGAP1, RHOB, TMEM150C, DDIT3, GDF15, SLITRK5, ZNF638, FBLL1, MRPS15, ACTC1, ETS1, IQCH, RBM20, HMGCS1, PAPLN, HOXA1, RORB, AP1AR, RBM24, ZNF385C, NTRK2, TRIB3, CRYBG1, KMT2A, KLF4, HSPA2, SATB2, HPGD, PGAP1, SPP1, UTRN, ABHD12B, MFAP3L, HINT3, ZCCHC7, H1-4, FSD1L, DHRS2, EOMES, FILIP1, ARID5B, PLA2G4A, STMN2, CLMP, NKTR, COLEC12, MINDY2, FBXL14, GREB1L, SLC16A3, KDR, JUN, SHISA2, BDP1, FOS, VLDLR, LAMP3, VWA5B1, ARX, BCL6, DDX17, CPM, MED18, WDR76, ARHGAP29, ZNF480, ZNF430, MANEA, MAP9, RPAIN, DNER, MOBP, MT1G, PDLIM3, FAM162B, ETV4, PPP4R4, GPM6A, RPS11, ACSL1, PLCL2, YBX3, PCDH18, GAL, VWDE, HEATR3, IER3, CLCN5, PRKAA2, RASSF8, SLC25A13, STON2, SERPINB1, TNF, RBM41, PANK2, ZNF311, LTN1, HEY1, RUFY2, VEGFA, SCIN, PCDH8, FILIP1L, MSX2, HTR7, DDX6, ZMYM2, ZNF681, MAMDC2, SHISA3, STC2, VIL1, MMP16, MAFF, DST, G3BP1, TMCC3, NHLH2, GADD45G, TMEM33, UNC93A, PRELID2, NSL1, SERPINE2, ZNF91, AFF4, ADGRG6, TFPI2, PROX1, PGK1, ATF5, LYPD1, EIF5B, WDR72, H1-3, KRT19, ZNF75D, THBS2, DIO2, FAR1, C5orf24, ADGRG2, LIN7A, EPAS1, HTR1D, PLAAT1, EED, N4BP2, GABRA5, CCN2, INSM1, CXCR2, ZNF682, SFPQ, SP5, NKX1-2, MDM2, FLT1, GOLGA4, HOXA3, DPP10, TNFRSF11B, CLDN11, MT1HL1, ANKRD37, IL15, MGARP, CALCA, WNT8A, SKIDA1, DDIT4, PRKCB, IRX1, SELENOP, NUCKS1, TRDMT1, ENC1, KIF14, SMIM43, CCNA1, PTGER4, ASPM, SFRP1, NIPBL, DNAJC15, FST, DSC2, MEIS2, WNT5A, HOXD1, CREB5, OPRK1, GTSF1, MYC, TBC1D32, ZFR, AFDN, TNFSF11, FGD4, RGS16, SERPINB9, ATRX, SLC10A4, ZIC1, KRT38, LACC1, DUSP6, DMXL1, LY6G6D, CNTN1, ID4, PPFIBP1, IFRD1, METTL9, CHST15, MIXL1, PDZRN3, HOXB2, GLB1L3, STYX, ME1, HOXB8, DAZL, HOXB1, TENM2, RSPO3, SLITRK4, PATJ, TAFA2, ACTG2, FZD10, HUNK, ANO4, BRIP1, NR5A2, MT1H, ZEB2, OGFRL1, MATN3, ZNF703, CDX1, TM6SF1, DLX5, LEFTY1, MORF4L2, HS6ST2, EPHB1, FANCB, TRH, GEN1, CCDC18, DKK4, SYNE2, RGMB, ACKR3, RBAK, PAH, PNN, DKK1, NEFH, HOXA5, SPRY2, TSC22D3, GSAP, PRSS35, GADD45B, VSNL1, CTHRC1, PSMA5, EPHA4, HAS3, EGR3, EGFL6, GATM, GULP1, FGF2, RERG, VMA21, GAS1, PAG1, ADGRV1, ELOVL2, LRAT, CDK6, UBE2QL1, PAWR, KIF21A, SKAP2, CST1, CENPE, ESYT2, LAYN, LHFPL6, JMJD1C, ST6GAL2, SOX3, NODAL, ZNF107, BHMT, WDHD1, CCR7, RESF1, HAS2, DACH1, SLC39A8, RUNDC3B, PHLDA2, RSRP1, PCDH17, APCDD1, NIBAN1, TTC3, PLAT, SH2B3, ELAVL3, FGF4, PAX3, NCKAP1, VGLL3, TCAF1, PNMA2, API5, ELMOD1, TBX3, FEZ1, CTH, PHACTR2, MAFB, RAB30, ETV1, CHD9, MYRFL, PIK3C2A, ST8SIA4, PCSK9, DLX6, ZNF711, SLC7A11, DLK1, PCK2, SCNN1G, KIF1A, FAM162A, CALCB, FOXG1, SMCHD1, PYY, TEX15, NPL, GABRB2, REL, FAM167A, NCAM1, S1PR3, PRDM1, TBXT, RAB3IP, TNFAIP6, SOX2, CXCL14, PNISR, KLHL14, RABGAP1L, SKIC3, G0S2, MAP2, DLG1, CHAC1, PHLDA1, CCL26, SLC30A1, CALB1, TNFSF9, SEMA6A, PPP1R3B, SP8, IFI16, PRDM5, ABCA1, SLC1A4, FGF19, CDK1, UNC5A, GABBR2, KCNT2, MEGF10, APOBEC3B, PRNP, PRICKLE1, AGTPBP1, EEA1, SREK1, ZNF117, MT1X, TNFRSF19, AKR1C3, ZNF770, NLGN1, CENPF, ZCCHC12, ETV5, ALDH1L2, TRMT10A, LIX1, HHEX, CCT4, CHD2, SLC16A7, HRK, NRK, MYO5B, HSPA4L, PHLDB2, TMEM170B, JAKMIP2, KNL1, DUSP4, BNC2, SOCS1, MPPED2, TTC29, IL17RD, ATP1B3, VDAC3, LPAR6, LZTS1, NFE2L3, NRXN3, PCSK1, C11orf96, EEF1D, LEF1, VCAN, PRRC2C, PLPPR4, NEDD9, AREG, OTX2, CACNA2D1, ABAT

Column: tx1c00392_si_002.xlsx-Carbamazepin-ZNF503
Caption: tx1c00392_si_002.xlsx
Genes (642): WDR17, NANOG, HEATR1, MAFF, PLA2G4A, NTRK2, LYPD1, HNRNPU, FST, BDP1, LAMP3, FGFBP3, REL, WDHD1, H2BC5, ESYT2, NEDD9, TFPI2, FAM167A, SFPQ, PLPPR4, ADGRG6, HERPUD1, ID1, ERI1, AFF3, ANKRD12, RAB3IP, WLS, FBXO22, GPR83, RGS16, TNF, SERPINE2, NRXN1, TMCC3, PNMA2, NEK3, UNC93A, CXCR2, BHMT, OPRK1, SOX9, WNT5B, JDP2, DLX5, ETV4, TTC39B, C11orf96, ABCA1, NKTR, ELOVL2, TCAF1, LPAR4, PGK1, ERVH48-1, ELAVL3, UBE2QL1, LMO3, SEMA6A, MAP2, PRDM1, CNTNAP2, TMF1, GULP1, MMP16, DPP10, MKX, PHLDB2, CTCFL, NR5A2, THAP9, ZNF718, NKX1-2, MEIS2, ZNF75D, CRYBG1, B3GALNT1, PAX3, N4BP2, PRKCB, HOXA5, OTX2, CDK1, B3GNT7, DUSP5, SLC1A4, RASEF, EIF5B, AREG, KDR, CALCA, VDAC3, PAPLN, BRIP1, NODAL, SLC12A1, HOXB8, ENC1, G0S2, RORB, CHML, HRK, NFE2, NEFH, FBXL14, ACSL1, SP5, AKAP9, GEN1, IL15, VPS13A, TMEM170B, PGAP1, EPHA4, KNL1, DHRS3, JMJD1C, GUCY1B1, ABCG1, NFE2L3, RAB39B, SOX2, DST, PTGER4, FGF19, SLC18A2, SMIM43, CLGN, XK, TMEFF2, DDIT3, PHLDA2, AMIGO2, ATF5, CACNA2D1, DSC2, FAM162A, CCNA1, GAD1, CHD9, RTKN2, MED18, RBM24, ZFR, ZNF480, TAFA4, SREK1, ST8SIA4, ARRB1, ADGRG2, IRX1, MT1HL1, FANCB, G3BP1, ELMOD1, EIF4G3, VWA5B1, RIN2, GDF15, FGF8, TRIM9, OGFRL1, ZNF430, CALB1, CDX1, FSD1L, ABHD12B, FLT1, EOMES, RSPO3, SPP1, PCSK9, KLF4, CCDC18, NCAM1, ZNF91, CLCN5, KCNT2, ACKR3, LACC1, SMG1, PRTG, FAT3, PCDH8, DESI2, FAM111B, PCSK1, PPP4R4, FILIP1L, NUCKS1, MAP7D2, LAMP5, HPGD, WNT8A, OSBPL8, RERG, FOSL1, ATRX, CCN2, SMIM10L2A, GSAP, CFAP95, PROX1, CENPE, CLMP, SCNN1G, NCKAP1, TTC29, NHLH2, ANKRD37, TNFRSF19, PLCL2, EDNRB, CDX2, SFRP1, S1PR3, HOXD1, LHFPL6, ZFPM2, LRRC3B, SMCHD1, NASP, IL17RD, SHISA3, ZCCHC12, ID4, MINDY2, FBXL13, EGR1, PLAAT1, RARB, HTR1D, ARMH4, PUS7L, RET, PNISR, MT1E, PTCHD1, HOXB1, IGFBP3, PLXNC1, ZNF682, TRDMT1, KIF21A, CREB5, ARID5B, SLITRK5, THBS2, LEFTY2, MT1X, VIL1, KIF14, ADGRV1, FZD10, EML1, MIXL1, TMTC3, CYP26A1, PLAT, JCAD, IGFBPL1, ALDH1L2, H1-4, CD44, GOLGA4, MAFB, TENM2, SKIC3, GABRA5, JAKMIP2, TTC3, MEGF10, LZTS1, KIF1A, ZNF117, IGFBP7, DKK1, PRICKLE1, HOXB2, VSNL1, TAGLN, NPL, AP1AR, SSTR1, LRATD1, SHISA2, CEP290, DUSP4, HHEX, TRIM22, MYRFL, AKR1C3, FAM13C, TIMP3, DAZL, FGD4, ARHGAP24, TRMT10A, TPR, GLB1L3, CST1, STC2, ARHGAP29, BOD1L1, FGF2, DLK1, PRELID2, STMN2, CCL26, PHLDA1, TAP2, HINT3, HAS2, FEZ1, ABCG2, FGF21, MANEA, APELA, CHD2, ASPM, CYP1B1, FAM76B, DMXL1, MT1H, SFN, SLC30A1, DTNA, DNER, DDX6, B3GALT5, PRKAA2, HUNK, TEX15, HAS3, ADAMTS18, SMC6, SPRY2, SLC7A11, TBC1D32, ETS2, SP8, PAWR, VEGFA, MAP9, GAS1, LRAT, TNFSF11, VCAN, SLC25A13, HMGCS1, RSF1, UBE2D3, CDH11, HOXB3, STYX, MBNL3, DDX17, ARX, TNFSF9, LIFR, ANXA1, RUFY2, MORF4L2, FOXA2, ZNF385C, RBM20, PANK2, NRK, CCDC92, CXCL14, MPPED2, PSMA5, SMARCA2, NPTX2, AGTPBP1, MYCT1, MEIOC, DUSP6, AFDN, NAALAD2, H1-2, KIF26B, PCDH7, PATJ, TM6SF1, CXCL6, LRRC2, TMEM150C, DMRT1, PRR14L, CNTN1, ACTA1, DACH1, HTR7, DIO2, CALCR, ANO4, AQP3, GABBR2, KCTD16, FAM162B, PTGR3, DSEL, CTHRC1, LEF1, BCLAF1, MSX1, ATP6V0A4, NLGN1, INSM1, COL6A1, SOX3, FGF4, MGARP, TBX3, MDM2, SKIDA1, DYNC1I1, CCDC186, API5, NIPBL, CTH, ZDBF2, GAL, CFAP96, BCL6, CH25H, ETS1, DCLK1, LY75, LIN7A, SPRY4, TNMD, SYNE2, METTL9, SH2B3, DDIT4, WIF1, DUSP9, RBM41, ZEB2, CDA, TRIB3, AURKA, VLDLR, RHOB, GATA4, GPAT3, STC1, UNC5A, SLC16A3, MYC, KRT19, EEA1, INHBE, TAC1, BOLA2, ZDHHC21, NSL1, RABGAP1L, TAFA2, PLEKHA2, RGMB, YBX3, HEY1, HSPA2, RPS11, IFI16, ABAT, ACTC1, FZD1, LPAR6, ZNF638, STOX1, MATN3, PCK2, IQCH, LY6G6D, THBS1, PRDM5, CPM, HOXA1, ZNF770, VMA21, ANOS1, PIK3C2A, COLEC12, FGF18, SFRP2, SYT1, MACC1, CLDN11, VGLL3, PRRX1, APCDD1, GABRB2, DLX6, ZBTB10, CENPF, DLGAP1, HEATR3, PLEKHH2, MT1G, ST8SIA1, PYY, EPAS1, LIX1, MZT1, PPFIBP1, CCT4, ETV1, GPM6A, ZNF711, TNFAIP6, AFF4, ZCCHC7, L1TD1, KLF11, ZNF681, MSX2, KLHL14, CDK6, HOXA3, CEBPB, PAG1, GREB1L, MAMDC2, TLE4, RBMS3, CHAC1, RPL37A, CCDC88A, GADD45G, LTN1, NIBAN1, ZMYM2, LRCH2, PDLIM3, RSRP1, PITX2, SLC10A4, TRH, PCDH10, MRPS15, CCR7, EGFL6, SLC38A4, JUN, FAR1, FOXG1, CHST15, ALG10B, SCIN, LIMCH1, STON2, GNAL, CBL, RUNDC3B, CADM2, MFAP3L, EPHB1, ACTG2, RAB30, FOS, PHACTR2, ESCO1, SKAP2, ZIC1, RASSF8, VWDE, CBX4, BMP2, TNFRSF11B, NRIP1, GTSF1, PNN, SEMA3C, ST6GAL2, NEFM, PCDH18, P2RY1, CXCR4, SLC16A7, DNAJC15, NRXN3, HS6ST2, LCK, ME1, TBXT, ETV5, ZNF107, EDAR, FZD3, EED, FSTL5, DHRS2, GADD45B, ZNF703, ZNF311, WDR72, SLITRK4, RBAK, SLIT2, PLAGL1, CUZD1, PCDH17, PREX2, PRRC2C, EGR3, PDZRN3, MT2A, LEFTY1, GDF3, WNT5A, FILIP1, APOBEC3B, KRT38, SATB2, RESF1, MICU3, TWIST1, FUT9, SLC1A2, TSHZ1, PRSS35, DKK4, SAMD4A, TSC22D3, PPP1R3B, RPAIN, THRB, MOBP, SERPINB9, FBLL1, TFAP2A, H1-3, IER3, GATM, RORA, CFAP97, EEF1D

Column: tx1c00392_si_002.xlsx-Favipiravir-ZNF503
Caption: tx1c00392_si_002.xlsx
Genes (644): KIF14, NIPBL, CEP290, OTX2, SERPINE2, ZNF430, ME1, MINDY2, DDX17, RPL14, RUFY2, GDF15, VWDE, OPRK1, CACNA2D1, PTGER4, SLIT2, MAFF, CDK6, SEMA3C, ZNF770, KNL1, DHRS2, SULF2, NSL1, ZEB2, LRRC2, DLX6, APOBEC3B, MAFB, PARL, DLGAP1, TNFSF9, SCNN1G, ZDHHC21, SATB2, G0S2, GPAT3, NKTR, STC2, KRT19, SFN, AKR1C3, FGFBP3, FAR1, DSC2, ID4, RPS11, TNMD, RERG, RAB3IP, FSD1L, CUZD1, NRXN1, FEZ1, ZMYM2, LRCH2, ARID5B, SLC18A2, NTRK2, PGK1, MT1X, ALG10B, TRIM9, MSX2, RSRP1, SAMD4A, CALCR, ZNF638, PPFIBP1, FAT3, SELENOP, NHLH2, PCSK1, HERPUD1, SLITRK5, ABCA1, MAP7D2, CLCN5, PNISR, NPTX2, SMARCA2, MYC, INHBE, MAMDC2, GLB1L3, SFPQ, FZD1, HEATR1, LYPD1, WNT5B, LIMCH1, EED, GABRA5, BCLAF1, COLEC12, EGFL6, AFF4, CCT4, SPRY4, NRIP1, MT1G, SKIC3, LRRC3B, CHD9, CCNA1, PGAP1, RAB30, FGF19, CXCR4, CDX1, FLT1, FGD4, ATP6V0A4, SLC16A3, ZFR, HRK, FGF2, YBX3, PLAT, DUSP9, LAMP3, DSEL, ARX, THAP9, ANO4, TAGLN, OSBPL8, PLA2G4A, PRDM5, MGARP, TPR, H1-3, PSMA5, SMG1, DKK4, NLGN1, RASEF, PCK2, MAP9, AQP3, ID1, NAALAD2, JUN, CALB1, ZIC1, ZCCHC12, DDX6, EPHB1, FZD3, TRMT10A, SLC7A11, FUT9, L1TD1, GATM, MPPED2, ABHD12B, GSAP, TMTC3, MKX, RBAK, PLEKHH2, ELOVL2, PTCHD1, FAM167A, SLC1A4, GPR83, PAX3, PYY, GPRIN3, PCSK9, HAS3, CEBPB, ZCCHC7, LTN1, MT2A, NR5A2, ARHGAP24, KIF26B, SSTR1, MEIOC, FAM111B, CHML, HNRNPU, SKAP2, THBS1, EDNRB, ATP1B3, NEFM, KLF4, RBM24, CTCFL, PLEKHA2, ARHGAP29, PRICKLE1, SPP1, ATF5, TAC1, ZNF107, SMIM10L2A, XK, TSC22D3, TCAF1, DMXL1, SOX9, TBXT, TNFAIP6, TEX15, IFI16, LIN7A, PIK3C2A, GTSF1, ANOS1, SMIM43, TSHZ1, WNT8A, ADAMTS18, SMCHD1, LCK, ABCG2, VMA21, MACC1, SYT1, CHST15, NFE2L3, SCIN, GATA4, LY75, PAPLN, WDR72, ELMOD1, PCDH10, FOXG1, PRELID2, ATRX, FBXO22, PHACTR2, ALDH1L2, SYNE2, CFAP96, GAD1, LRAT, PCDH7, TTC29, RTKN2, TTC3, CLDN11, CBX4, MT1HL1, CRYBG1, GUCY1B1, FSTL5, SKIDA1, LIX1, STYX, ST8SIA1, WIF1, BHMT, MZT1, KLHL14, FOSL1, ZNF385C, ANKRD12, EOMES, HAS2, NAA30, HTR7, NRXN3, N4BP2, TBX3, ESCO1, ACTA1, ZNF91, PRRC2C, HPGD, IGFBPL1, NUCKS1, DTNA, ETV1, TRIM22, API5, ZDBF2, HSPA2, LPAR4, BOD1L1, AFF3, RBM41, AGTPBP1, ANKRD37, TMEM170B, ACKR3, CNTNAP2, DUSP4, UBE2QL1, DST, ZBTB10, VGLL3, FST, RIN2, ADGRG6, PREX2, VWA5B1, SLC10A4, ETV4, FGF18, STMN2, HINT3, KCTD16, FBXL14, CCL26, CDH11, SOX2, FOXA2, WDR76, PAQR9, ZFPM2, CENPE, LZTS1, TENM2, EIF5B, ST6GAL2, IQCH, RAB39B, RPAIN, TMCC3, DIO2, ENC1, BRIP1, DUSP6, NFE2, LHFPL6, ELAVL3, TFAP2A, MATN3, HOXB8, SOX3, ZNF681, TNFRSF19, EPHA4, VIL1, DNAJC15, VLDLR, PUS7L, ASPM, CDX2, DLX5, TM6SF1, HOXD1, TTC39B, EPAS1, CD44, IL15, ZNF682, ACTG2, ZNF718, MORF4L2, HOXA1, MED18, SLC25A13, MDM2, GPM6A, SP8, MEIS2, VDAC3, BOLA2, IER3, MYRFL, RBMS3, UNC5A, TLE4, CFAP97, DLK1, C11orf96, LRATD1, NCAM1, CTHRC1, FILIP1, RASSF4, PRDM1, GADD45G, APELA, PHLDA1, EML1, KIF21A, ZNF711, TNFSF11, PHLDA2, TBC1D32, CHD2, HS6ST2, IGFBP7, RBM20, RAC1, HUNK, CNTN1, AURKA, CCR7, EDAR, CH25H, CENPF, UNC93A, SOCS1, SERPINB9, PCDH17, CALCA, SP5, MEGF10, SLC1A2, LMO3, RASSF8, MRPS15, EEF1D, FGF4, LACC1, PLAAT1, GAL, RESF1, PLAGL1, HOXA5, DACH1, HMGCS1, PRR14L, FAM13C, CLMP, B3GALNT1, MSX1, ADGRG2, NCKAP1, CPM, PPP1R3B, B3GALT5, RGS16, DUSP5, GABBR2, WDHD1, DDIT4, IRX1, CXCL14, ETS2, RARB, NEDD9, MOBP, APCDD1, NIBAN1, GOLGA4, PDLIM3, BMP2, LEFTY2, PRTG, H1-4, PAG1, FAM76B, HTR1D, MYCT1, CCN2, JCAD, VEGFA, SLC12A1, DESI2, GEN1, LY6G6D, RSPO3, JMJD1C, BDP1, PAWR, SLITRK4, FGF8, PROX1, MICU3, RET, ZNF75D, ZNF480, FANCB, TMEFF2, FOS, RGMB, LAMP5, H1-2, SMC6, TRDMT1, SLC16A7, REL, MT1H, AMIGO2, ZNF117, WDR17, ABAT, WNT5A, GDF3, DMRT1, SHISA3, TAFA2, KIF1A, RHOB, THRB, JAKMIP2, NEK3, WLS, ABCG1, CFAP95, TAP2, PATJ, PLXNC1, RPL37A, ESYT2, HEATR3, SERPINE1, STON2, NRK, CYP1B1, NPL, PLCL2, PTGR3, PCDH18, GNAL, SHISA2, CDA, THBS2, BCL6, STC1, COL6A1, AREG, DKK1, SH2B3, NANOG, CLGN, DYNC1I1, STOX1, KCNT2, DHRS3, SEMA6A, SLC38A4, TAFA4, CDK1, VCAN, EGR3, MMP16, CBL, MAP2, HEY1, H2BC5, SERPINB1, ERVH48-1, PLPPR4, ETV5, CYP26A1, NKX1-2, NODAL, DNER, MFAP3L, HHEX, UBE2D3, TFPI2, LIFR, DCLK1, VSNL1, FZD10, HOXB2, TMEM150C, HOXB3, PRKAA2, AP1AR, CCDC186, PCDH8, LPAR6, PNN, ARMH4, CHAC1, HSPA4L, OGFRL1, GABRB2, PRRX1, G3BP1, CCDC18, ACSL1, CTH, GREB1L, FGF21, PNMA2, AFDN, PRKCB, EGR1, PITX2, ACTC1, FILIP1L, RSF1, PPP4R4, AKAP9, KDR, HOXB1, EEA1, ST8SIA4, CCDC88A, TRIB3, DDIT3, ZNF311, SREK1, MANEA, NASP, CCDC92, RUNDC3B, SLC30A1, C5orf24, FBXL13, DAZL, ADGRV1, TWIST1, ARRB1, CADM2, RABGAP1L, HOXA3, LEFTY1, PDZRN3, SFRP2, METTL9, PANK2, NEFH, PRSS35, IGFBP3, MBNL3, DPP10, TRH, MT1E, TIMP3, ETS1, ANXA1, PHLDB2, KRT38, SFRP1, CST1, TNF, B3GNT7, CXCL6, TMF1, RORA, TNFRSF11B, ZNF703, MIXL1, VPS13A, S1PR3, P2RY1, GAS1, INSM1, LEF1

Column: tx1c00392_si_002.xlsx-Acitretin-INHBE
Caption: tx1c00392_si_002.xlsx
Genes (646): RBAK, CCDC88A, ACKR3, WDR72, JMJD1C, GADD45G, KLF4, STMN2, PCDH8, SELENOP, TNFRSF11B, MT1X, TAP2, MT1HL1, HOXB2, THBS1, PTGER4, MICU3, TMEM170B, GABRB2, TAFA2, H1-3, AQP3, FBXL13, SMIM43, BOD1L1, ZCCHC7, PUS7L, GAS1, EIF5B, SKIC3, IGFBPL1, ESCO1, ZDBF2, MEIOC, ANXA1, DTNA, RAB39B, EGR1, SERPINB9, NFE2L3, GAL, TTC39B, GTSF1, JCAD, SLC25A13, SLC1A2, ZNF682, TMF1, TNFRSF19, CTCFL, C5orf24, APCDD1, CDA, MZT1, EED, TSGA10, RPL37A, CYP1B1, ID1, ZNF107, GADD45B, CRYBG1, BCLAF1, CCN2, SFRP1, NRXN3, TNMD, ACTG2, CDX1, BOLA2, KCNT2, NKTR, HOXB8, OGFRL1, FGD4, MSX2, ZNF385C, MAMDC2, LY6G6D, B3GNT7, LIFR, NODAL, MORF4L2, IL15, FAM162A, TNFSF9, LYPD1, FZD10, SKIDA1, TFAP2A, MANEA, GABRA5, MAFB, MACC1, PITX2, LRCH2, CADM2, HINT3, PLAGL1, HPGD, DHRS2, RPAIN, CPM, S1PR3, LPAR4, MBNL3, SREK1, IL17RD, ETS1, CD44, TRIM9, FILIP1L, SLC10A4, CLDN11, VWA5B1, HERPUD1, EPAS1, TRDMT1, TTC3, ABCG1, PRKAA2, PRRC2C, IGFBP7, FUT9, ENC1, FOSL1, PLAT, PNISR, TNFAIP6, CDK1, HTR7, KRT38, ZNF711, SOX3, RSPO3, ETV4, CCT4, PGAP1, PRSS35, IFI16, LHFPL6, SYNE2, OPRK1, SAMD4A, PRDM1, TPR, NCAM1, PNN, ZIC1, CDX2, YBX3, KRT19, DESI2, MGARP, GEN1, DACH1, GREB1L, PCK2, FZD3, CCDC92, DKK1, CHML, TRMT10A, TM6SF1, ABHD12B, ACSL1, ANKRD37, FBLL1, DDIT4, DKK4, PCSK1, IGFBP3, SP5, GPAT3, THBS2, ME1, AKR1C3, BRIP1, ZNF480, LRRC3B, TRIB3, FBXO22, NRIP1, AFF3, SPRY2, PIK3C2A, ALDH1L2, PLCL2, CBX4, STOX1, AP1AR, TNFSF11, PATJ, HSPA2, LACC1, RBM41, TMEM150C, CCR7, H1-4, TENM2, BMP2, P2RY1, EPHA4, ELAVL3, NPTX2, VWDE, ID4, CH25H, G3BP1, MSX1, GATA4, RORA, PROX1, PRNP, PTGR3, ARRB1, FAT3, THAP9, MAP7D2, FAM13C, TBX3, CXCL6, RUFY2, LEF1, DNER, DDIT3, WLS, PPP1R3B, CDK6, ZNF638, GPRIN3, CNTN1, INSM1, FGF21, DUSP4, SOCS1, NRXN1, KCTD16, ZDHHC21, IFRD1, SPRY4, UNC5A, SERPINE2, HS6ST2, FZD1, SEMA3C, NLGN1, LEFTY2, MIXL1, BNC2, RABGAP1L, ANKRD12, TMTC3, SMIM10L2A, ZNF703, JUN, RPS11, BCL6, CALB1, PLPPR4, FILIP1, AMIGO2, FEZ1, TMEFF2, SMCHD1, OTX2, ANKLE1, FOXG1, PCSK9, CACNA2D1, PREX2, LIN7A, EPHB1, STC2, MOBP, RBM20, PNMA2, VMA21, ST6GAL2, RTKN2, HEATR3, FANCB, SEMA6A, FAR1, MPPED2, HOXA3, VCAN, PHACTR2, LTN1, RESF1, ARHGAP24, IKZF2, CNTNAP2, ARHGAP29, TIMP3, EDNRB, GUCY1B1, COLEC12, NIPBL, CFAP97, SERPINE1, L1TD1, DUSP6, ABCG2, SECISBP2L, CFAP95, TNF, SFRP2, NTRK2, FGF8, RUNDC3B, CXCR2, VIL1, RSF1, DPP10, LEFTY1, PCDH19, TAC1, ESYT2, CCL26, PCDH7, BDP1, APELA, WNT5B, RGMB, WNT5A, CCNA1, MINDY2, FSTL5, SLC38A4, ZNF681, DIO2, ZBTB10, EDAR, ASPM, MYC, ELOVL2, AFF4, OSBPL8, ARID5B, MT2A, PRDM5, SLC16A7, RASEF, ATP6V0A4, LCK, PLEKHH2, WDHD1, CLMP, MT1G, NRK, CST1, ABAT, ATF5, ERVH48-1, HUNK, DSEL, PCDH10, GDF3, AFDN, PLAAT1, MMP16, NASP, NUCKS1, NCKAP1, WNT8A, ST8SIA4, SHISA2, TAFA4, STC1, MYRFL, KNL1, GATM, SOX2, PRRX1, CREB5, ZNF503, HOXB1, SHISA3, DSC2, SPP1, CENPF, COL6A1, LZTS1, PCDH18, ZNF430, VGLL3, WIF1, GOLGA4, LMO3, FOXA2, REL, PRTG, FLT1, APOBEC3B, SFPQ, RBM24, PAG1, DDX6, PAWR, ZNF117, LIMCH1, SCNN1G, PAPLN, RARB, TET2, EIF4G3, UNC93A, HAS3, TSC22D3, LPAR6, TWIST1, SLC30A1, HOXB3, H2BC5, PRKCB, LRATD1, SMARCA2, LAYN, TFPI2, LIX1, FAM111B, WDR17, IER3, HHEX, ST8SIA1, ANXA3, ADAMTS18, CBL, ADGRV1, ZNF91, RERG, HMGCS1, LRRC2, DAZL, IRX1, PRR14L, RET, PSMA5, KIF21A, API5, MAFF, KIF14, CHAC1, TRH, VEGFA, GPM6A, ARX, MDM2, ARMH4, SERPINB1, DCLK1, TEX15, CYP26A1, IQCH, ZFR, VSNL1, RSRP1, ZNF311, PCDH17, CXCR4, CUZD1, HRK, ATRX, EEF1D, EML1, MAP9, CFAP96, MFAP3L, STYX, CCDC18, DLX6, SLC1A4, AREG, ABCA1, GPR83, SYT1, CCDC186, DMRT1, TBC1D32, RGS16, RBMS3, NPL, G0S2, MEGF10, NAALAD2, TRIM22, DUSP5, MEIS2, PDZRN3, CEBPB, CTHRC1, ZNF718, PDLIM3, LY75, SLITRK4, PRICKLE1, ALG10B, DLX5, ZFPM2, AKAP9, SLITRK5, KIF26B, DLK1, PPFIBP1, RAB3IP, ACTA1, NEFM, PHLDA1, MT1E, ADGRG2, FSD1L, PHLDA2, ZCCHC12, RIN2, NFE2, NHLH2, PLK2, RHOB, N4BP2, B3GALT5, ZMYM2, UBE2QL1, PYY, HNRNPU, XK, VLDLR, GABBR2, SLC18A2, C11orf96, ZNF770, EGFL6, NEDD9, EEA1, DNAJC15, SH2B3, FST, CENPE, CXCL14, HOXA5, HSPA4L, GSAP, DYNC1I1, TMEM33, TBXT, UBE2D3, GULP1, HOXD1, SLC7A11, FBXL14, SCIN, PPP4R4, TMCC3, MATN3, NKX1-2, SFN, STON2, FAM162B, SLC12A1, CEP290, AGTPBP1, SMG1, SLC16A3, CTH, B3GALNT1, SP8, DDX17, FOS, PLEKHA2, ETV5, LRAT, FAM76B, FOXP2, EGR3, LAMP3, TTC29, NR5A2, METTL9, NANOG, GAD1, NEFH, MT1H, VPS13A, HEATR1, SOX9, GDF15, HAS2, BHMT, CLCN5, PRELID2, PHLDB2, PGK1, KDR, BDNF, NIBAN1, HOXA1, TAGLN, ETV1, FGF4, MAP2, SATB2, THRB, CALCA, KIF1A, CALCR, TSHZ1, MKX, DST, CDH11, FGF2, CLGN, ADGRG6, KLHL14, PANK2, ZNF75D, KMT2A, FAM167A, EOMES, NEK3, MED18, ELMOD1, PAX3, PLA2G4A, ATP1B3, ZEB2, DLGAP1, MRPS15, HEY1, PLXNC1, GNAL, RAB30, CALCB, SKAP2, DMXL1, VDAC3, CHD2, FGF19, SSTR1, ACTC1, ANOS1, ANO4, FGF18, GLB1L3, H1-2, HTR1D

Column: tx1c00392_si_003.xlsx-Overlap_PS-Unnamed_1; tx1c00392_si_003.xlsx-Overlap_Genes-Unnamed_1
Caption: tx1c00392_si_003.xlsx
Genes (530): AURKA, CDC42EP5, DSEL, SLC7A11, AGBL3, MPPED2, PLEKHH2, TOX2, AP1S3, SERPINE2, TFRC, FSD1L, HOXB8, VEGFA, HOXA3, SMIM10L2A, DUSP16, DNAJB14, SYT4, RPL14, PAPLN, KCNG3, ANXA1, HS3ST3B1, H1-3, MRPS15, ACTC1, CEBPB, TMEM170B, RPL38, FUBP1, NTRK2, GDF15, FZD5, KIF14, DPP10, RAD52, LSM14B, SATB2, SOX11, U2SURP, ADGRV1, JUND, ANXA3, HOXB1, TFAP2A, GAS2, ZIC1, TAF1D, DESI2, ATP1B3, HAS3, CENPF, CHD9, ZFR, ARRDC4, PDP1, ESCO1, JCAD, RTKN2, FAM76B, KCTD16, DENR, FOXD3, N4BP2, CENPC, KLF4, YBX3, TIPARP, DUSP4, SHISA2, SNX16, SERPINB1, ADGRL3, MEIOC, EIF3F, TMEM158, TLE4, GTPBP8, LPAR6, PRR16, ATRX, RAB2A, HOXB3, RANBP1, CST1, DLX5, OTUD4, IGFBP3, LRAT, ST8SIA4, HMGN5, TOX, CCDC160, RBM41, SH2D3C, ANKRD12, UBE2W, DST, TBC1D32, CCDC186, RPL27A, DHRS7, TMEM106B, PPFIA4, GSAP, RAB3IP, CENPE, TMEM268, TAF15, GEN1, SNX5, NEMF, ZBED3, UGP2, PPFIBP1, SUPT16H, AFF4, SMC5, TSC22D3, SLC43A1, HOXB7, APELA, PNMA2, RABGAP1L, GLS, SLIT2, HK2, ISM1, ENPP2, ZNF345, DUSP6, PCDH8, HHEX, PRSS35, FEZ1, DYNLT2, CBL, LEF1, NIBAN1, PCK2, AKIRIN2, TAGLN, RORA, TWIST1, HSP90B1, EIF5B, INSIG1, ZNF703, H3C7, SLITRK5, VGLL3, EMC7, FAM184A, RPL37A, ZNF480, WASHC4, PER3, THOC7, PDZD2, HPGD, DLGAP1, JMJD1C, CDX2, FBN2, UBE2QL1, DDIT3, MANEA, MKX, KLF11, OTX2, PITX2, EIF1, CCN2, TEX15, RAB30, TPR, ZNF770, CCN1, WNT5B, ZC3HAV1L, SFPQ, HOXA5, MMP16, CCDC169, ZSCAN26, SLF1, CH25H, ENO1, CKMT2, TNFRSF11B, H1-4, FAM111B, BDNF, FAM162A, SLC39A8, ALG5, MYO10, TENM2, CTCFL, SEMA3C, COL1A1, BMP2, OPRK1, CCDC88A, SHISA3, NKTR, AQP4, MOCOS, LRRC34, NSUN7, TRIB3, ZMAT3, CUZD1, SEPTIN7, ZNF430, MSX1, PRR14L, PER2, APOE, CITED2, GOLGB1, ENC1, PGK1, ATF3, FLT1, LY75, EEA1, GAL, WSB1, ALDH1L2, LPAR4, HOXD1, PANK2, ODF2L, LARS1, TBXT, SMC3, EVI5, FBLL1, OSBPL8, CDH10, CEP290, HERPUD1, SLC12A1, MPP1, ARID1A, NKD1, CDX1, LHX4, RGS16, WASL, ZNF93, VIL1, ELAC1, HOXA1, PLPP2, MFAP3L, ALPL, ZNF503, LTN1, ETS2, DDX6, RPAIN, HRK, TMTC1, KDR, SOX3, CFAP95, FZD3, SOX2, VAPB, RBM24, CALB1, THBS2, PRRT3, EGR1, HEATR1, EFR3A, MZT1, GRSF1, ZNF165, VPS13C, KANSL1L, PIK3C2A, TBC1D23, G3BP1, FZD10, ETV5, TSHZ1, PMCH, TMEFF2, RBM5, TSEN15, SMCHD1, NUCKS1, FRAS1, JDP2, GALNT3, EDAR, PCMTD1, FANCB, GADD45G, TRDMT1, CTH, STC2, FAT4, NEDD9, TCAF1, PAWR, DOCK11, RGMB, DDX17, MAF, TPM4, APC, PNISR, USP25, USP9X, ARK2C, TMTC3, ZBTB24, LIFR, ZBTB44, RPS11, ATP5F1C, ELF1, PCBP2, ETV4, RASSF8, SYN3, CAPS2, RBAK, MATN3, MEGF10, NCKAP1, ZDHHC21, FUT9, LEFTY1, SERPINB9, AASS, FILIP1, FAM110C, LRRC17, E2F5, AKAP9, ALDH1A3, EED, PRRX1, ASPM, TAC1, CLCN5, OLIG2, CSNK2A1, SLC1A4, TNNC1, REL, BLTP3A, CYP1B1, ARHGAP5, DKK4, PHLDB2, SSTR1, JUN, ARHGAP24, DNAJC21, CALCR, SERAC1, HINT3, CCT4, LIX1, MRS2, C1orf226, LARP1B, NTS, TNFAIP6, APLP2, ZFP64, CFAP96, ACTG2, FAM162B, TXN, RHEB, HSPA5, STRN, ING3, TBX3, ZNF107, TEAD1, KCNG1, KTN1, SPRY4, WARS1, NHLH2, HUNK, COLEC12, SKIC3, ACTA1, CXCL14, DSC2, ARX, GREB1L, BRWD1, RGS5, FXR1, HYCC2, DIO2, PCSK9, CXCR4, BNC2, DHRS2, ACKR3, TMF1, ID1, INHBE, BDP1, RIF1, ARGLU1, CCND1, C5orf24, H1-5, NES, CLMP, ABAT, CLK4, MCL1, MIXL1, FILIP1L, SGO2, FGF21, IWS1, LMO2, MYL9, RET, MRPL57, SREK1, NIPBL, STYX, PLAGL1, DMXL1, FYTTD1, HES1, TNFRSF19, CDK1, DNAJC15, ANOS1, FOLR1, FGD4, DLX6, DMRT1, THAP6, ZNF678, GARS1, CEP152, MED18, FBXO22, FGF4, BOLA2, DDIT4, THBS1, H2AC6, WNT5A, BCL2L11, MATCAP2, VLDLR, NANOG, PBRM1, SNAPC3, ARHGAP9, STC1, CBX4, THRB, KLHL34, MAMDC2, CDA, KIF20B, EFNA5, ZNF292, C11orf96, GABRB2, SLC25A13, PLAAT5, AP1AR, CBLN1, EEF1D, EDNRB, GDF3, NUDCD2, PTPN14, LIN7A, DPYSL3, KIF1A, DACH1, DCLK1, ADRA2A, METTL9, DKK1, ZNF738, SECISBP2L, TAP2, PKM, TXNIP, CDCA7, NFE2L1, IQCH, ATF5, VPS13A, LHFPL6, XIAP, SOX9, CCL26, ISL2, VWDE, HP1BP3, VDAC3, DHX9, H1-2, PROX1, GLIPR1, KRT7, CHAC1, PLPP3, KPNA5, BCLAF1, BRCA2, EEF1AKMT2, PRR15, EEF1E1, G0S2, MLF1
